Paper: PMC7338159
Source: Rummagene, which extracts columns of genes from supplementary tables. Genes are given as human symbols even where the study used another organism, and not in the table's order.

Column: 978-3-030-52705-1_Chapter_17.nxml--Dataset
Caption: Table **2**  Results achieved by the \documentclass[12pt]{minimal} \usepackage{amsmath} \usepackage{wasysym} \usepackage{amsfonts} \usepackage{amssymb} \usepackage{amsbsy} \usepackage{mathrsfs} \usepackage{upgreek} \setlength{\oddsidemargin}{-69pt} \begin{document}$$GSE_1$$\end{document} and \documentclass[12pt]{minimal} \usepackage{amsmath} \usepackage{wasysym} \usepackage{amsfonts} \usepackage{amssymb} \usepackage{amsbsy} \usepackage{mathrsfs} \usepackage{upgreek} \setlength{\oddsidemargin}{-69pt} \begin{document}$$GSE_2$$\end{document} measuresD1D2D3D4D5D6D7D8D9D10
Genes (6): DIO2, UBA7, ACKR2, DIO3, MAB21L3, CENPX
